Gene lists read by software from the paper's tables and supplementary files (Rummagene). Names were converted to human gene symbols, whatever the organism studied; row order is not kept.

Genes (113): ABCB1, ADORA2A, APP, ATG5, C3AR1, CAMP, CCL5, CCR2, CCR3, CD164, CD24, CD247, CD36, CD3G, CD4, CD68, CD79A, CD79B, CD83, CD84, CD99, CHUK, CSF3R, CTSH, CTSS, CX3CR1, CYBB, ECSIT, EP300, EWSR1, F13A1, FCER2, FLT3LG, FUT7, FYN, GPI, HLA-E, HMGB1, HRH4, IDO1, IFNAR1, IFNGR1, IKBKE, IKBKG, IL12RB1, IL13RA1, IL1R2, IL2RA, IL33R, IL5RA, IL6R, IL6ST, INPP5D, IRAK4, IRF3, IRF5, ISG15, ITGA5, ITGAE, ITGAL, ITGAM, ITGB1, ITGB2, JUN, LAMP1, LAMP2, LCP1, LILRA1, LILRB1, LILRB2, LILRB3, LRP1, LTBR, LTF, MAP2K1, MAP2K4, MAPK1, MAPK8, MICA, MR1, NCR1, NFKBIA, NOTCH1, NUP107, OAS3, PECAM1, PF4, PPBP, PSEN1, PTGDR2, RIPK2, RNASE3, RUNX3, SMAD2, SOCS1, SPN, STAT3, STAT5B, SYK, TBK1, TBX21, TFRC, TICAM1, TLR2, TNFAIP3, TNFRSF10B, TNFRSF13C, TNFRSF1A, TNFRSF1B, TNFRSF8, TNFSF4, UBC, YTHDF2
Column: IID3-10-78-s001.docx-2-Gene
Caption: were similar to that of the entire study cohort and are included in Tables **S1**  Supplementary information  Click here for additional data file

Genes (19): APP, CCL5, CHUK, EP300, FYN, HMGB1, IKBKG, IL2RA, IRF3, ITGB2, JUN, MAPK1, NFKBIA, PF4, PPBP, STAT3, SYK, TNFAIP3, UBC
Column: IID3-10-78.nxml--Gene
Caption: level of interaction between the DEGs. The top 20 nodes are listed in Table **6**  Top 20 genes in the protein–protein Interaction network by degree (blood samples)UBCMAPK1APPEP300JUNCHUKNFKBIASTAT3FYNIL2RAIRF3ITGB2CCL5HLA‐EHMGB1IKBKGPF4PPBPSYKTNFAIP3

Paper: PMC8669689
